Paper: PMC8620162
Gene lists read by software from the paper's tables and supplementary files (Rummagene). Names were converted to human gene symbols, whatever the organism studied; row order is not kept.

Column: 12944_2021_1601_MOESM1_ESM.docx-1-Primer
Caption: or core decompression with bone grafting at Zhongshan Hospital, Fudan University, Shanghai between May 20**1**  Additional file 1
Genes (5): CD36 CD68 COLEC12 LDLR MSR1
